Gene lists read by software from the paper's tables and supplementary files (Rummagene). Names were converted to human gene symbols, whatever the organism studied; row order is not kept.

Genes (23): TPR CHST11 BRSK1 CXCL1 MAD1L1 NRG1 ZFP57 CLEC9A AHRR SPRY4 RNF39 ACP5 LCN8 DOCK2 MAN2C1 CCDC88C G0S2 ANXA2 HGS HEXD FKBP5 BDNF TLR8
Column: life-14-00098.nxml-Table_1-Gene

Paper: PMC10817356
